Source: Rummagene, which extracts columns of genes from supplementary tables. Genes are given as human symbols even where the study used another organism, and not in the table's order.

Genes (9): IL17A, IL17D, IL5, IL10, IL13, IL2, IL17B, IL4, IL17C
Column: IID3-7-112.nxml--Unnamed_0
Caption: When Th2 cells were cultured in high IL‐2 the ability of DEX to suppress IL‐1**3**  RNA‐sequencing of Th2 cellsIL2IL4IL5IL13IL10IL17AIL17BIL17CIL17D

Paper: PMC6688076
